Paper: PMC3766213
Gene lists read by software from the paper's tables and supplementary files (Rummagene). Names were converted to human gene symbols, whatever the organism studied; row order is not kept.

Column: 1743-8977-10-42.pdf-7-Gene
Genes (8): CASP3 CASP8 GAPDH GPX1 RAD51 SOD1 TP53 XRCC6
